Paper: PMC11950204
Gene lists read by software from the paper's tables and supplementary files (Rummagene). Names were converted to human gene symbols, whatever the organism studied; row order is not kept.

Column: 42003_2025_7941_MOESM1_ESM.pdf-0-Unnamed_1; 42003_2025_7941_MOESM1_ESM.pdf-0-Unnamed_2
Genes (24): SLC1A3, RALBP1, NDUFS1, SLC25A22, SMPD1, MEPCE, P4HA1, SDHB, ACO2, PNPLA2, LPL, POLR2E, HMOX2, SEC11C, UBE2E2, MPST, PDK2, USP5, SLC52A3, RNF13, SETD2, PGGHG, UBE3A, PLCD3
